Source: Rummagene, which extracts columns of genes from supplementary tables. Genes are given as human symbols even where the study used another organism, and not in the table's order.

Genes (19): RUVBL2 PC HNRNPC PUF60 NRF1 RAG2 RPL6 CARM1 PCNA YY1 ACTL6A PARK7 RPS27 EEF1D RPA3 CSDE1 TBP CUL4B PHB1
Column: lqac091.pdf-7-POLR1C

Genes (19): PNKP POLD2 ABI2 GTF2B POLR2E PRMT5 TOP1 RPA2 GTF2H5 TBL1X PRDX5 NFKB1 EDF1 ATF4 POLR2B POLE2 MEF2D RPS15 FOS
Column: lqac091.pdf-7-SP1

Paper: PMC9716651
